Source: Rummagene, which extracts columns of genes from supplementary tables. Genes are given as human symbols even where the study used another organism, and not in the table's order.

Genes (5): ALAS1, EIF2AK1, OMA1, GAPDH, ATF4
Column: 41586_2026_10885_MOESM1_ESM.pdf-6-Unnamed_0; 41586_2026_10885_MOESM1_ESM.pdf-6-Unnamed_1; 41586_2026_10885_MOESM1_ESM.pdf-6-Unnamed_4; 41586_2026_10885_MOESM1_ESM.pdf-6-Unnamed_8

Genes (1623): HSF1, PLIN2, SEPTIN11, NEK9, DCPH1, ARCN1, TRPM2, RAB3GAP1, TTC27, HNRNPH1, DDB1, GPI, DUS3L, PFKL, THOP1, RPS6, DKC1, LONRF2, PKP2, SON, COG5, RPAP2, GRIA2, TFG, MTA2, GRK2, PPP5C, ABCF3, INTS13, ACACA, NONO, PRMT5, XYLB, UBAP2L, CTPS1, CDC42EP4, GLI4, FAM91A1, LRCH1, NFIB, CLK4, SAMD4B, TADA3, STRN3, MCCC1, CENPB, CELF1, GAPDH, PIP4K2A, MYLK, TLK1, DONSON, SFN, EVI5L, TPI1, SH2B1, WDR91, DNM1L, TRIM65, CALD1, GPCPD1, HSPA5, POLD1, EVPL, CCDC9, FAM161A, GIT1, RDX, CDC20, ANXA1, SMAP2, GSPT1, OSBP, RBBP7, HAT1, LIN54, SMU1, CALCOCO1, TUBA1A, FOXC1, RPSA, HSP90B1, MFN1, PRRC2A, KLHL11, PGAP2, ZXDC, AEBP2, POLDIP3, HNRNPK, TRPC4AP, SP2, PCDH15, PSMC5, ZNF281, PSMD4, CTTN, GRWD1, DAB2, RUVBL2, SMURF2, FBXO5, IKBKB, PRPF19, RANBP3, SUPT20H, PAGR1, ARFGAP3, BBX, AP1G1, XPO7, XRCC5, LARS1, ANKEF1, NXN, ATP13A1, AMBP, DDX52, TUBB, SNAPC3, RBBP4, EIF3A, NAMPT, MAP2K7, KRT77, POU2F1, GNL3, GIGYF2, ATP6V1H, PCGF6, DBF4B, MIEF1, XRCC1, PCBP1, ATG13, RSBN1L, TSSC4, TRIM11, CDK15, TOP1, EML1, ZRANB2, WDR36, ATAT1, CSK, GPSM1, ELF2, CSTF1, DTNBP1, PLIN3, HDAC1, SFPQ, CCHCR1, CDC25C, CCNB1, LRATD2, ALKBH5, PALLD, CTNNAL1, IGF2BP1, HK2, SH3GLB2, MARCKSL1, BAG3, SRP68, G3BP2, BZW1, THOC5, IRF3, KHDC4, TBKBP1, DNAAF5, HNRNPUL1, GPALPP1, ANAPC5, TTC12, SERBP1, PEX5, KBTBD7, HOOK2, TBCK, KRT8, KAT5, NAF1, BRCA1, IRF2BP2, ACTN4, ZNF768, VPS39, THAP12, APBB1, UBR7, TUBB6, PM20D2, DDX50, ZNF24, CHERP, CDC123, HNRNPU, ARC, FEN1, HNRNPM, COPB1, YWHAE, DYNC1LI2, HPS4, PGD, GSN, MEX3D, RIOK1, SACK1D, WDR41, UNC45A, RAVER1, DPF2, NDRG1, IRF2BPL, DNM2, FKBP4, STK25, DNAJC7, PABPC1, DBT, SH3BP1, YY1AP1, NCKIPSD, NSUN5, CFAP97, PSMD1, PPP1R10, CSTF3, FCHO2, VPS53, ELP1, MAGED4, SLK, AP3D1, LIAT1, SHMT1, VAC14, CROCC, SYAP1, LAS1L, SEPTIN10, TRIP13, CCT6B, CLK2, PLCG2, RPS6KA4, UBAP2, SSH3, ASPRV1, CUL3, NSD3, COG3, RBM10, NUSAP1, DDX17, MELK, CCNT2, ZFP64, YBX1, NOA1, UPF1, FAF1, EIF4B, KNOP1, THAP11, PABPN1, RSBN1, NFIX, BRSK2, CKAP2L, CLIC5, ARHGAP19, NUP54, NKTR, PPP4R3A, PSMD11, ZFYVE1, ANKZF1, SUCLA2, RACGAP1, DCAF4, DDX42, ERI2, TNPO1, GTF3C3, ARRB1, PAX6, IPO7, KRT14, BCL9, FOXP2, PTK2, CKB, IGF2BP3, AJUBA, TFIP11, TUBB8, HOOK3, PRRC1, BUD13, TRIM27, PPM1F, LRTM3, TBC1D4, YARS1, MCM6, ZBTB12, TRMT11, DHX9, MCM3, OSBPL1A, TENT4A, KPNB1, POLR1E, KHDRBS1, GIT2, AP1B1, MTREX, ISYNA1, NHLRC2, CCDC34, UBA5, MAP9, ARHGEF16, PPP4R4, CWF19L2, PIK3R1, FIP1L1, BLMH, SCYL2, EIF2S2, PLRG1, EXOC8, RPS16, KIF20A, KIF3A, PRPF40A, EEF1A2, RBM22, PLAGL2, APPL1, YTHDC1, PAN3, PUM2, RANBP9, RAB11FIP1, MARK4, PAF1, ARL1, CPSF6, AFAP1, TBC1D5, PALS1, TBX2, WDR48, HSPA4L, MEX3C, DSG1, NOL9, EIF2AK1, TUBGCP2, NUF2, PRKCSH, FH, CHML, DPP3, KARS1, GLE1, CCDC77, PCBP2, NOLC1, TFDP2, UBA3, RBM34, AGAP1, RIOX2, ULK1, KIFBP, RANBP10, ARHGAP10, SKIL, AP4M1, ZNF830, CNOT10, COPA, ZSCAN2, ZNF398, KIF2A, WIPF1, NUCLEOLIN, IPO8, MYH9, GPBP1, FASN, STRBP, ZNF774, PTBP3, SP9, RBM15, MIER1, MMS19, NCCRP1, TFDP1, ECD, MAGED1, TSLIG3A, ZFP36L2, TBCCD1, IFIT1, KIAA1586, SRP54, BBS7, WDFY3, JPH1, PRCC, EEF2K, ELAC2, ZNF239, PODXL, KRT4, EXO1, RPA1, ATP6V1A, PDLIM7, HSPH1, ORC5, MARK1, DIP2A, TXN, BAP1, ATG4D, UVRAG, ANKRD13A, SEC23A, GTF2F1, CAP1, FOXJ2, RRM1, METTL13, ARHGAP1, TTC1, SDAD1, KANSL3, RTCB, SPATA18, YWHAZ, LDHA, ARHGEF7, KCNA1, LARP4, LYAR, SEC14L1, CEP85, RYR2, CBX6, UGP2, SIX4, ARRDC1, KDM1B, POLE2, NOC2L, LRRC41, PKP1, RBM45, PUS3, CLUH, TSR1, ENO2, TRIM3, IFT88, BCCIP, VPS41, EIF2S1, API5, AP2A2, HSP90AB1, NUP88, FOXI3, RPL15, SUZ12, DARS1, ARG1, ZNF219, AMOT, DACH1, PUF60, FLAD1, SNIP1, GABPA, ZER1, MAP3K20, CLTC, TBC1D12, USP14, ZNF623, RIOK2, HSPA14, DSG2, KIF18A, MTA3, TRIP10, DDX6, SNAP47, RPL7, STAU2, CEP78, ZNF385A, ANKRD12, KBTBD6, CAD, LEF1, SDE2, EZR, CASP14, TRMT5, KDM2B, RNPS1, CAPN1, C2CD4C, TOP3B, HOXA10, EGLN1, CKAP5, OXSR1, RPS27, MALT1, NR2F2, LGALS7, HRNR, NOCT, FAM53C, CHKA, DCTN4, CPVL, LYZ, L3MBTL3, RPUSD2, EXOC3, HMGCLL1, WIPI2, TBX20, MYH13, PCMTD1, STRN4, PAPOLA, PATL1, SMC2, IFT25, HDAC2, PRKCI, ZNHIT2, PCMTD2, RGP1, USP53, RNF113A, ACLY, FSCN1, CARS1, GART, CCDC85C, LARP1, MCM2, ATF7IP, TTC4, LARS2, SQSTM1, GNL3L, ESPNL, NAPRT, SETD6, RFC1, LIG3, PYGO2, PRMT9, SYNE2, PSMC4, RPS2, ARF4, MSN, SEPTIN9, PPP1R21, PPM1G, FMR1, CBS, GSS, NCBP3, ADRM1, THUMPD1, HOOK1, IPO5, NFX1, SNRNP70, PABPC4, FBXO42, TARDBP, WAC, PFKFB3, SEPTIN6, PRSS33, ZNF414, TELO2, CEP85L, PBX2, TNPO3, VAT1, CNOT11, ZFP30, TUBAL3, ESRRA, GPATCH2, NUMB, BIRC6, BEGAIN, FBXO11, ZNF703, ZKSCAN1, RILPL1, CCAR2, WT1, ZFYVE19, DNAJA1, MIOS, CCNT1, TTC8, AGO2, CDC5L, TYK2, TXLNA, MCM7, FOXF2, DVL2, ATG12, SELP, RNF10, BYSL, RMI1, PIP5K1C, ESYT2, DDX27, SUFU, SART3, IRAK1, BRD7, NCAPH2, PIP4K2B, DDX5, DDX47, SRRT, PARVA, CCT2, ACO1, COPG2, EFTUD2, PRPF3, LARP4B, LZTR1, PCIF1, TUBB4A, DSC1, RPS27L, RBM17, PPP2R1A, TMPO, DDX18, GPR179, ZYX, NIBAN2, TUBA1C, DYRK1A, MVB12B, LIPC, TBC1D15, KIF23, TUBA1B, CHPF, PSIP1, EXOC6B, ALDH7A1, DVL3, ABR, KAT7, CWC22, FLG, STAT6, CDC37, MCM8, TLR3, RUFY1, DNAJA2, ANXA11, SNW1, SYNCRIP, HCFC1, PAIP1, NUB1, TNPO2, PBX1, CPSF7, UBR4, PREP, PIP4K2C, PDGFRA, ACBD3, GPATCH4, ECT2L, CPEB4, RPL24, CUL4B, NT5DC1, ILF3, TENT2, FNTA, GYS1, GOLGA1, NSUN6, EIF4ENIF1, CACNA1B, EIF5, DEPDC1, NPHP1, ANAPC4, CCT3, SCYL3, PTPDC1, AGFG2, ZNF629, WDR75, PRPF6, DELE1, NBN, HNRNPAB, TRAIP, RPL38, LAP3, HASPIN, TRIM68, CALML5, PSMC2, PUS7L, POLR1G, HPS6, PHACTR2, ARMC9, PFKFB2, ABCF2, ZFR, SEPTIN3, VARS1, UEVLD, PIGR, KRT16, COL1A2, CNDP2, PFKM, SORBS3, SUPV3L1, IMPDH1, STAT2, FOXM1, JMJD6, PLS3, NAA16, RTF1, MAP7D3, RASA2, TTC14, ASH2L, SREK1, ERCC3, FOXP1, ELL2, TRIP6, CCDC8, ZNF770, SNX5, RUSC1, DEK, RAD17, NASP, CAND1, EPN1, SPATA7, IFT52, DNMT1, TRIM21, GDI1, VPS33B, MAD1L1, TUBA4A, UBA2, HECA, BAG1, ILK, EPPK1, TRIM28, MARCHF7, MCM5, PHACTR4, CEP83, CDC27, LENG8, XPOT, RINT1, GGA1, FZR1, DDX21, RNF214, PACSIN3, DIS3, TCF12, TRIM47, RNF14, PNN, SRSF11, RSRC2, ABRAXAS2, RBM14, RANGAP1, SPAST, KIF11, PRKAR2A, TMED8, ECT2, KPNA2, SEC23B, SUPT16H, TEDC2, CTNNA1, XRCC6, CKAP2, ELP2, ATXN1L, DEPDC1B, SRRM2, GALK2, VIPAS39, AAAS, RPS13, ARID3A, TGFBRAP1, PSMC3, ABCE1, NOB1, FBLIM1, SESTD1, PAFAH1B1, ANKMY2, RAVER2, SPIRE1, CANX, SF1, PI4K2B, SSRP1, HJURP, KRT2, PUM1, CCAR1, CFAP44, MAP7, MEAK7, KAT2A, POGK, SRPK1, RIPK4, CLINT1, CCT7, TLE1, FKBP5, ATXN10, DDX39B, ODAD3, KRT6C, WDR70, ILF2, HELLS, MSH2, MED15, ELF1, TXNRD1, MOCOS, PIBF1, SEPSECS, WARS1, LRSAM1, PEPD, SEPHS2, DPP9, C1orf35, MEPCE, MAGED2, URI1, C9orf72, SMAP1, RNF20, CRTC2, SNX30, PCCB, RPL14, FBRSL1, KBTBD2, ENO1, PDXDC1, TBX3, OSBPL9, HNRNPD, RRP1B, LDHB, SRSF6, ASCC1, FOXK1, S100A9, CORO1B, FNBP4, RAD54B, PSMD3, XPO1, AP2M1, BRF1, BAG5, KRT5, UTP3, NLE1, PRDX1, MARCKS, PDCD6IP, MIPOL1, PML, PARD6B, RPS23, PPM1E, IST1, RPL18A, SNX18, ETF1, AMPD2, DDX1, DHX15, UVSSA, PSMC1, MED25, RPS7, MNX1, MAPKAPK5, TPX2, LARP7, YTHDF2, MAP4K5, GEMIN4, SNX21, HNRNPH2, UBE2Q1, CNOT4, ZBTB5, KRT13, TENT4B, MED24, CCT6A, TP53, DCAF13, CENPI, COPS2, NUP93, EXD3, EIF3E, TAB2, VRK1, PHF6, RNF169, SHTN1, ARR3, SEC31A, DDX41, VPS4A, FOSL1, NAA15, GOLGA5, ING3, CNOT1, RPS6KA5, TTK, HSPA4, ZBTB35, SELENBP1, CDKN2AIP, MARK2, PWWP2A, PSPC1, RAD9A, AP2B1, SNX6, CPSF3, DDX51, MCRS1, FLII, PIK3R2, SIGLEC6, EIF3B, ARFGAP2, EIF4G2, CRTC1, RBM39, XRN2, PIAS1, MAP4K4, RPL5, NACA, SND1, RB1CC1, ZIC3, ZNF746, KIF2C, PARP1, GFPT1, KIFAP3, TNIP1, NHERF1, EDC3, FIRRM, KATNAL2, PARN, SLU7, IFFO1, OTUD7A, DDX23, GANAB, HAUS8, PPHLN1, KRT28, CAPN7, DNAJC2, POLR3D, RPL3, MYO9A, UNK, IRF2BP1, AP5Z1, NCAPH, PRC1, DAZAP1, DNPEP, LRIF1, IMPDH2, TUBB4B, USP7, FLG2, CIITA, PJA1, STAMBP, KPTN, FUBP1, WDR24, SKP2, LCA5, RBM12, HS1BP3, VAV2, ARHGAP18, MAPT, ALDH9A1, ACSL4, PLA2G6, LZTS2, PGK1, ZNF207, SETD7, DSP, PFKP, MIER3, STIP1, ADSL, AP1M1, HNRNPDL, CUL4A, LDB1, ERCC2, INTS7, EIF4G1, TLK2, PSMD6, DDX20, EPS15L1, OXR1, CHUK, YJU2B, FXR2, STAU1, BARD1, AFG2A, ZNF787, ASL, RAP1GAP2, GGNBP2, SLAIN2, RPL19, MAMDC4, ATXN2L, GSPT2, DYNC1I2, MYBL2, ZFP36L1, G6PD, QTRT1, KCMF1, PRIM1, VASP, CTNND1, SART1, GPS1, USP5, POP1, TANK, EWSR1, MKLN1, KAT2B, AVEN, TUBB3, EXOC6, AKAP8, TBK1, ATG5, SMPD4, ENTR1, LSM14A, HUNK, CEP44, INTS12, FOXO3, SMYD4, CRBN, XPO5, KCNN4, DAPK3, LSM14B, YWHAG, TCP1, PIK3C3, AHCY, WEE1, MTMR10, MED16, CLASRP, MTA1, RBCK1, EIF3H, TRAF2, ASCC2, JUP, PTK2B, KCTD3, APEH, FOXJ3, AARS1, ZNF229, CMIP, SASH1, ENAH, MYO1H, SETD2, CSE1L, PSMD12, TCF4, PPP1R12A, LRRC49, TAF6, OSBPL11, TSG101, CCT4, ZNF503, PRODH, TXNDC5, ZCCHC12, ZC3HAV1, PYGB, USO1, MATR3, PSMD2, PKM, ZNF689, COPB2, NFATC1, NR3C1, C7orf25, AHSA1, VCP, KATNA1, GABPB1, ANAPC7, KLF12, CDK9, SF3B3, SH3GL1, LRRC14, TLN1, TLE4, SHMT2, RBM27, HGH1, CTTNBP2NL, CD2BP2, CIAO3, TRMT1L, GPATCH8, GCC1, CCNK, GTSE1, PAPOLG, ACIN1, TKT, DBF4, SEPTIN8, BPNT2, KDM1A, HIRIP3, XRCC4, CLASP2, AKAP8L, PHLDB3, SLAIN1, SUGP1, ZNF282, FIGNL2, C11orf86, CDC7, TUFM, GSR, PPP2R5E, SSB, CHEK1, U2SURP, PRPF39, TSEN2, ADD3, WDR6, OBI1, SCLT1, ZNF483, DCTN2, EYA4, FHIP2B, GTPBP1, GMEB1, RCC2, ZC3H18, LRCH3, EPRS1, FBXO7, C19orf44, PPP6R3, ZIC5, SPART, AP3B1, GZF1, HP1BP3, ALB, ABTB3, TMEM69, TRMT44, MYH11, FUS, DUSP9, TLE3, PHAX, LUC7L2, HNRNPA1, RNASEL, TMEM245, EIF3D, CDK5R2, PLCD3, GTF2I, RBM25, DCD, SP8, TCF25, SATB2, TTLL12, EPS8, POLI, PATZ1, PRPSAP1, ZCCHC3, RRP1, CUL5, PAICS, ZNF35, SMTN, DHX40, WDR26, TIPIN, AAMP, FBXO30, ALDH16A1, HSPA8, EIF3F, ITPKC, ULK3, ARRB2, TTN, SF3B4, DIAPH1, ALX4, PPP2R5A, SAP30BP, CALCOCO2, EIF5B, SF3A1, CCNA2, SUMO1, UBA1, AP5B1, PDIA6, SNX9, CDK18, PHGDH, ZNF800, U2AF1, TRIM56, RPL7A, COG7, S100A8, MTMR12, TRIM71, PPP2R5C, KRT78, NAP1L1, AGBL5, PYGL, CFDP1, HSP90AA1, HECTD3, UBTF, RPL4, STAT3, RCN2, LIMA1, IRS4, NUFIP2, FBXO21, TEDC1, EEF1D, ZBTB44, CUL2, RPS3, HTATSF1, COL4A4, NUDC, ZBTB24, VPS16, LRRFIP2, RIPK1, UNKL, EIF3G, CEP43, AP1G2, DNAJC21, CXXC1, PRKDC, PFAS, TBL3, SHCBP1, NEK4, ZNF598, LUC7L3, GPHN, MLLT1, MYBPC1, RAD54L, MTRR, IDE, AGAP3, CWC25, UBQLN1, PPM1H, NOL11, SF3B2, OBSL1, BRD9, AKAP17A, HELZ, DNAJC10, ZNF436, TARS1, ZNF594, NUDCD3, STAT1, NKRF, SPRTN, COG4, TTC38, WDR12, UBR5, QRICH1, POLR3E, CUL1, VPS52, AGO1, ACTR3, COPG1, CLASP1, TDRD3, PHF8, ZBTB1, TRMT1, WASF2, SP1, MKRN2, SNX33, EXOC2, C1orf226, PANK4, PPP2R2A, THOC1, SRSF4, TUBGCP3, ACACB, VPS35, PA2G4, NEFL, NUP98, RUBCNL, ARFGAP1, DDI2, HNRNPL, MAT2A, GGA3, UMPS, SKA3, FIGN, SEC24D, PI4KB, GTF3C4, RBM23, IFT54, WTAP, RPS6KA1, FOXK2, DCP2, AK7, ELOA, USP3, MATCAP1, HNRNPR, GSK3A, HMMR, HDLBP, HLCS, ATG4C, LRRC18, SEMG1, TARS3, FXR1, MRE11, TADA2B, VCL, KRT6A, CCT5, NSUN2, RBM26, RPL6, ZW10, MAZ, RPS6KA3, WBP11, NPM1, PHF21A, PUS7, PTPRG, HBS1L, KRT10, TJAP1, NPEPPS, ODF2, FOXP4, DTL, BRAF, SH2D4A, SPTY2D1, ALDOA, WDR43, TCAF1, DDHD2, A4GNT, RBMS1, KRT1, ACTN1, EIF2B5, MINDY4, RPAP3, ACAP2, SASS6, UBE3A, CENPE, FAM43B, U2AF2, EEF2, DDX31, PROSER3, EIF3L, MSH6, EXOSC10, RPL23, PRKAR1A, GRK6, EIF2B3, TIA1, PRR22, ABCF1, CORO1C, IK, PIK3R3, HDAC3, TRAFD1, RPL29, ARNT, PPAT, CD2AP, PRAME, SRP72, USP15, KIF3B, BCLAF1, DDX49, SFSWAP, CCT8, KRT9, BAG2, CTNNB1, TFRC, SPTLC1, KHSRP, SF3B1, ZNF358, TDP2, XAB2, KRT17, PES1, SNX15, MAP3K11, CCDC97, PLEC, TEX10, APOD, LSG1, CSDE1, VWF, TARBP2, RUVBL1, ZNF143, ITFG2, TATDN2, DDX39A, SNX29, PALD1, MARK3, CIP2A, WRAP53, HNRNPF, BACH1, COG2, YBX3, AFG2B, ZNF184, LCOR, RADX, TAF5, CRLF3, TOP3A, SCRN1, RTN4, CLK1, HLTF, TNRC6B, SCYL1, LRRC40, ZC3H14, PTBP1, EVL, GDI2, ATRIP, TBX1, EEF1G, SMAD3, G3BP1, RPL27, IPPK, NOM1, NCBP1, SEPTIN7, NUDT12, KPNA3, MED17, POLD2, HARS1, MTHFD1, ANKRD35, CMTR1, AURKA, RPL13, YTHDF3, CAPRIN1, UIMC1, WRNIP1, OCRL, VPS51, BRAT1, PTAR1, HSPB1, MCM4, CHTF8, IPO4, ATP5F1B, IARS1, THRAP3, SBSN, EIF4A3, PICK1, CSTA, RPS11, ACTR6, CLK3
Column: 41586_2026_10885_MOESM7_ESM.xlsx-iBAQ_values-Gene_names

Paper: PMC13600944
